Paper: PMC11373622
Source: Rummagene, which extracts columns of genes from supplementary tables. Genes are given as human symbols even where the study used another organism, and not in the table's order.

Column: thnov14p4787s1.pdf-0-gene_ID
Genes (26): CD80, FGL1, CD226, CD27, CTLA4, TNFSF9, PDCD1LG2, CD28, NECTIN2, CD86, CEACAM1, TNFSF4, TNFSF14, IDO1, TNFSF8, PDCD1, PVR, TNFRSF14, LGALS9, CD274, LAG3, HAVCR2, TIGIT, LAIR1, ICOS, CD40
